Source: Rummagene, which extracts columns of genes from supplementary tables. Genes are given as human symbols even where the study used another organism, and not in the table's order.

Genes (30): ALX1 ARHGEF4 ARL16 CEACAM4 CETN1 COX10 FOXI1 HORMAD2 HOXD10 HOXD12 LARP4 MRM2 MYH8 MYT1L NOS3 NRXN3 OPN3 OR4D10 OR4D11 PAX4 PRR21 RALA SATB2 TBPL2 TBX15 TBX4 TRIM15 TRIM59 UNKL ZSCAN18
Column: mmc1.pdf-0-Gene
Caption: hindbrain development during early embryogenesis”, “transcriptional misregulation in cancer”, “SUMOylation of transcription factors”, etc (**Figure S1**)  Document S1. Figures S1–S5 and Tables S1–S4

Genes (22): ARHGEF4 CCDC81 CHRNA6 EVX1 GDNF HOXD10 HOXD4 HOXD8 HOXD9 IMMP2L MAPK15 MGMT MSX1 MYT1 OR2A5 OR4K5 PIGV PRDM14 TBX15 TTLL3 UBQLNL WHR1
Column: mmc1.pdf-1-MAPK15
Caption: hindbrain development during early embryogenesis”, “transcriptional misregulation in cancer”, “SUMOylation of transcription factors”, etc (**Figure S1**)  Document S1. Figures S1–S5 and Tables S1–S4

Paper: PMC10300376
